Paper: PMC13800438
Source: Rummagene, which extracts columns of genes from supplementary tables. Genes are given as human symbols even where the study used another organism, and not in the table's order.

Column: v1.xml-Table_1-Gene
Genes (10): POLE2 CCND2 CDKN1A CDC25A CDKN2A TP53 STK4 PARP3 TGFBR1 ROCK1
